Paper: PMC8647024
Gene lists read by software from the paper's tables and supplementary files (Rummagene). Names were converted to human gene symbols, whatever the organism studied; row order is not kept.

Column: EMBR-22-e52509-s007.xlsx-Table_EV1-PERK
Caption: relative to stage I (P = 1.39e‐09, P = 3.77e‐10, P = 2.01e‐11) (Table **EV1**)  Table EV1  Click here for additional data file
Genes (8): ASNS, ATF3, ATF4, CCL2, CXCL8, DDIT3, HERPUD1, IGFBP1

Column: EMBR-22-e52509-s007.xlsx-Table_EV1-ATF6
Caption: relative to stage I (P = 1.39e‐09, P = 3.77e‐10, P = 2.01e‐11) (Table **EV1**)  Table EV1  Click here for additional data file
Genes (6): CALR, DDIT3, HERPUD1, HSP90B1, HSPA5, XBP1

Column: EMBR-22-e52509-s007.xlsx-Table_EV1-IRE1alpha
Caption: relative to stage I (P = 1.39e‐09, P = 3.77e‐10, P = 2.01e‐11) (Table **EV1**)  Table EV1  Click here for additional data file
Genes (47): ACADVL, ADD1, ARFGAP1, ATP6V0D1, CTDSP2, CUL7, CXXC1, DCTN1, DDX11, DNAJB11, DNAJB9, DNAJC3, EDEM1, EXTL1, EXTL2, EXTL3, FKBP14, GFPT1, GOSR2, GSK3A, HDGF, HYOU1, KDELR3, KLHDC3, LMNA, MYDGF, PDIA5, PDIA6, PLA2G4B, PPP2R5B, PREB, SEC31A, SERP1, SHC1, SRPRB, SSR1, SULT1A3, SYVN1, TATDN2, TLN1, TPP1, TSPYL2, WFS1, WIPI1, XBP1, YIF1A, ZBTB17

Column: EMBR-22-e52509-s007.xlsx-Table_EV1-XBP1S
Caption: relative to stage I (P = 1.39e‐09, P = 3.77e‐10, P = 2.01e‐11) (Table **EV1**)  Table EV1  Click here for additional data file
Genes (46): ACADVL, ADD1, ARFGAP1, ATP6V0D1, CTDSP2, CUL7, CXXC1, DCTN1, DDX11, DNAJB11, DNAJB9, DNAJC3, EDEM1, EXTL1, EXTL2, EXTL3, FKBP14, GFPT1, GOSR2, GSK3A, HDGF, HYOU1, KDELR3, KLHDC3, LMNA, MYDGF, PDIA5, PDIA6, PLA2G4B, PPP2R5B, PREB, SEC31A, SERP1, SHC1, SRPRB, SSR1, SULT1A3, SYVN1, TATDN2, TLN1, TPP1, TSPYL2, WFS1, WIPI1, YIF1A, ZBTB17

Column: EMBR-22-e52509-s005.xlsx-Table_EV2-source
Caption: 35 genes that showed significant correlation in all tumor types (FDR < 0.05; Table **EV2**)  Table EV2  Click here for additional data file
Genes (38): ACADVL, ATF4, ATP6V0D1, CALR, CTDSP2, CUL7, CXCL8, CXXC1, DCTN1, DDIT3, DDX11, DNAJC3, EDEM1, EXTL1, EXTL2, EXTL3, FKBP14, GFPT1, GOSR2, GSK3A, HDGF, HERPUD1, HSP90B1, HSPA5, HYOU1, IGFBP1, KDELR3, KLHDC3, PLA2G4B, SEC31A, SERP1, SHC1, SRPRB, SYVN1, TLN1, WIPI1, XBP1, ZBTB17

Column: EMBR-22-e52509-s005.xlsx-Table_EV2-target
Caption: 35 genes that showed significant correlation in all tumor types (FDR < 0.05; Table **EV2**)  Table EV2  Click here for additional data file
Genes (34): ASNS, ATF3, CXCL8, CXXC1, DNAJB9, EXTL1, EXTL3, FKBP14, GFPT1, GOSR2, GSK3A, HDGF, HSP90B1, HSPA5, HYOU1, IGFBP1, KDELR3, KLHDC3, PDIA5, PDIA6, PPP2R5B, PREB, SEC31A, SERP1, SHC1, SRPRB, SSR1, SULT1A3, SYVN1, TATDN2, TPP1, WFS1, YIF1A, ZBTB17

Column: EMBR-22-e52509-s004.xlsx-Dataset_EV1-Unnamed_0
Caption: Dataset EV1  Click here for additional data file
Genes (84): ACADVL, ADD1, ARFGAP1, ASNS, ATF3, ATF4, ATP6V0D1, BLOC1S1, CALR, CCL2, CD59, CES1, COL6A1, CTDSP2, CUL7, CXCL8, CXXC1, CYP2E1, DCTN1, DDIT3, DDX11, DNAJB11, DNAJB9, DNAJC3, EDEM1, ERN1, EXTL1, EXTL2, EXTL3, FKBP14, GALNT2, GAS2, GEMIN5, GFPT1, GOSR2, GPC3, GSK3A, HDGF, HERPUD1, HGSNAT, HSP90B1, HSPA5, HYOU1, IGFBP1, INS, ITGB2, KDELR3, KLHDC3, LMNA, MKRN2, MYDGF, PDGFRB, PDIA5, PDIA6, PDK2, PEPD, PER1, PLA2G4B, PMP22, PPP2R1A, PPP2R5B, PREB, PRKCD, RTN4, SCARA3, SEC31A, SERP1, SHC1, SPARC, SRPRB, SSR1, SULT1A3, SUMO1, SYVN1, TAPBP, TATDN2, TLN1, TPP1, TSPYL2, WFS1, WIPI1, XBP1, YIF1A, ZBTB17
